Paper: PMC6940558
Source: Rummagene, which extracts columns of genes from supplementary tables. Genes are given as human symbols even where the study used another organism, and not in the table's order.

Column: v1.xml-Table_3-Gene
Genes (5): ACO1 BMP6 FTMT FXN SLC11A1

Column: v1.xml-Table_4-Gene
Genes (12): ACO1 ACO2 BMP6 CP FTMT FXN HEPH HFE SLC11A1 SLC40A1 TF TFRC
